Gene lists read by software from the paper's tables and supplementary files (Rummagene). Names were converted to human gene symbols, whatever the organism studied; row order is not kept.

Genes (9): CDKN2A, PTCH1, PTEN, BRCA2, NF1, PIK3CA, BRAF, IDH1, KRAS
Column: fonc-11-584988.nxml--Mutations
Caption: (18, 19). Many of these mutations are promising targets of precision therapeutic regimens ( **Table 2**)  Potential beneficial targeted medicine for patientsCDKN2APIK3CAPTENTSC1, TSC2BRAFBRCA2KRASNF1IDH1PTCH1

Paper: PMC8045748
